Paper: PMC6748134
Source: Rummagene, which extracts columns of genes from supplementary tables. Genes are given as human symbols even where the study used another organism, and not in the table's order.

Column: 41418_2018_241_MOESM16_ESM.docx-1-Gene
Caption: nM of the indicated siRNAs and transfection reagent TurboFect™ (Thermo Fisher, Waltham, MA, USA, #R053**1**)  Supplementary tables
Genes (10): BICD1, BICD2, BNIP3, HK1, LDHA, ACTB, EPO, G6PD, DYNC1H1, DYNC2H1
